Paper: PMC12747403
Source: Rummagene, which extracts columns of genes from supplementary tables. Genes are given as human symbols even where the study used another organism, and not in the table's order.

Column: pgph.0005573.s002.xlsx-SPORTDiscus-840-
Genes (19): RPS25, RPS29, PSMD1, RPS18, HTR1E, RPS27, RPS20, RPS21, RPS5, RPS26, RPS28, FAU, RPS24, RPS13, RPS17, RPS19, RPS15, RPS23, RPS16
